Source: Rummagene, which extracts columns of genes from supplementary tables. Genes are given as human symbols even where the study used another organism, and not in the table's order.

Genes (16): ADAMTS9 SLIT2 THBS1 E2F7 KCNJ8 E2F2 RECK ITGA5 RHOJ SPP1 SPHK1 MSX1 RHOB STC1 SHH FGFR1
Column: 12672_2025_1966_MOESM8_ESM.xlsx-Supplement_Table_2-Supplement_Table_2_The_prognostic_values_of_16_ARGs_in_BC_patients

Genes (187): LGALS1 FAM20C COL16A1 SPINK1 FBN1 COL3A1 SLC39A14 VSIG2 FABP6 SERPINE2 CRTAC1 AEBP1 PDGFRB APCDD1L ADAMTS2 LRIG1 COL11A1 APOF SLIT2 OLFML2B TBX3 CRISPLD2 DPYSL3 SLFN11 PDGFC CAV1 SLC16A1 LAMA4 MMP9 UGT1A1 TIMP2 ROR2 DPYSL2 GGT6 MT1G CYP3A5 ACSL5 TMEM45A S100A7 PALLD ARSI FAM3B KRT6B MFGE8 PLEKHH1 CDH11 DHRS2 TPM2 CPXM1 SNCG COL18A1 NNMT CLIC4 SFRP2 F3 ACTG2 EGR2 LUM COMP CD163 EDNRA FLNC PPFIBP2 SPHK1 SCARF2 CTSK FN1 NRP2 PCOLCE2 COL6A3 SFRP4 DSG3 ACY1 SRPX KRTAP5-2 EFEMP1 PI3 CRYAB CCDC80 BCAT1 ERN2 FNDC1 MYADM SPG7 SPARC ECM1 GPR160 GPR68 RCN3 COL10A1 MMD ITGA5 TGFB3 PTHLH TNC NEK6 ATF7IP2 PTPRR DEGS1 POSTN EMP3 CALD1 COL5A3 MSRB3 GEM TMEM158 ST3GAL5 COPZ2 COL5A1 GJB4 GREM1 CD109 TM4SF1 COL6A1 HMGCS2 KRT33A MT1X NID2 CLIP3 COL6A2 PRRX1 HTRA1 TIPE3 C3orf62 COL12A1 TNFAIP6 ANXA5 LOX ZNF429 FOXA1 VASN CTSE ALDH1L2 HSD17B2 CDA FILIP1L CTHRC1 CAPN5 THY1 KCNJ8 VIM ACOXL COL15A1 RBP1 TGFBI FAM3D SRMS JAM3 RAB3IL1 S100A10 COL1A2 S100A8 CYP4F12 FAM20A COL8A2 THBS2 TMC4 MOS ISLR KRT14 VCAN ITGA11 SULF2 SLC2A3 MFAP5 GLT8D2 SULF1 COL4A2 COL1A1 EMP1 AQP9 ACTA2 FSTL3 COL5A2 HS3ST3A1 TESC LMCD1 FBP1 TAGLN GAS6 FERMT2 SSH3 CYBRD1 KIAA0408 UCHL1 SMOC2 GLI4
Column: 12672_2025_1966_MOESM8_ESM.xlsx-Supplement_Table_6-Supplement_Table_6_Prognostic_analysis_of_188_subtype-associated_genes_with_a_univariate_Cox_regression_model

Paper: PMC11883062
